Paper: PMC8384091
Source: Rummagene, which extracts columns of genes from supplementary tables. Genes are given as human symbols even where the study used another organism, and not in the table's order.

Column: 11427_2021_1990_MOESM5_ESM.xlsx-Final_primers-Gene_Sample
Caption: Supplementary material, approximately 12 KB
Genes (8): ACE2, CA9, CDC50A, CLEC4G, CPLX1, EPHB1, GAPDH, LDLRAD3
